Paper: PMC5441549
Source: Rummagene, which extracts columns of genes from supplementary tables. Genes are given as human symbols even where the study used another organism, and not in the table's order.

Column: 41537_2016_6_MOESM4_ESM.xls-Fibroblasts_methylation_diff-SYMBOL; 41537_2016_6_MOESM1_ESM.xls-Sheet2-fib
Caption: were differentially methylated among cell lines derived from schizophrenia patients and controls. These represented **3**  Supplementary Table 3
Genes (781): ABCC11 ABCC9 ABCG1 ABCG4 ABI3 ABR ACAT2 ACMSD ACOT2 ACP6 ACRBP ACSM1 ACTRT2 ACVRL1 ADAP1 ADCY10 ADGRG6 ADIPOQ ADORA2A ADRA1D ADRA2A ADRB1 AEBP1 AEN AGMAT AHR AKR7L ALAS1 ALDH1A1 ALDH8A1 ALPK2 ALX3 ALX4 ANGPTL6 ANKDD1A ANKMY2 ANLN AOAH APEH APOA4 APOA5 APOBEC3B APOL6 AQP12A AQP3 AQP9 ARHGAP15 ARHGAP29 ARHGAP9 ARMC2 ARSG ARTN ARVCF ASAP3 ASB2 ASB4 ASIP ASPA ATG10 ATG4A ATP1B2 ATP2B3 ATP6V1E2 ATXN2L ATXN3 B4GALT3 BAK1 BANK1 BCAP31 BCAT1 BCL10 BCL2 BCL2L14 BCL2L2 BDKRB1 BECN1 BIN1 BLK BNC2 BPIFB3 BRMS1 BSN C11orf16 C1QTNF3 C1QTNF6 C1QTNF7 C1orf54 C1orf87 C21orf58 C22orf15 C3orf22 CA2 CA4 CACNA1D CACNG6 CALML3 CAPN3 CARD9 CARHSP1 CASZ1 CBFA2T3 CCDC178 CCL1 CCN4 CCN5 CCR1 CCR6 CCR9 CCRL2 CD300LG CD34 CD40 CD47 CD8A CDA CDCP1 CDH4 CDH5 CDK18 CDKL1 CDKN2B CEBPG CEL CEP57L1 CER1 CERK CFAP44 CFD CFLAR CHAF1B CHFR CHGA CHI3L2 CHRDL1 CHRNA2 CHRNA3 CHRNA9 CHRNB1 CILP CIMAP2 CITED2 CLCNKB CLDN1 CLDN15 CLDN2 CLEC14A CLEC1A CLEC2B CLEC3B CLIC1 CLIC6 CLK4 CLSTN2 CMKLR1 CMTM2 CMTM4 CMTM8 CNNM1 COASY COL17A1 COL7A1 COLEC11 COMP COQ3 CORIN CORT COX6A2 COX7A1 CPEB4 CPLX4 CPQ CPXM2 CRCT1 CREG2 CRYBA4 CRYBB1 CRYGA CRYGD CSDC2 CSGALNACT1 CSNK1D CSNK1G2 CSRNP2 CST2 CTSZ CUL7 CUZD1 CXCL6 CYB561D2 CYGB CYP2A13 CYP2B6 CYP4A11 CYP4F11 CYP8B1 DAZAP1 DCHS2 DCUN1D1 DDR1 DDX11 DDX49 DHRS3 DHX32 DHX58 DLEC1 DLGAP1 DLX5 DMRT2 DNAJA4 DNM1L DOK2 DPM1 DRC7 DRD1 DSC1 DST DXO DYNC1I1 DYNLT5 ECEL1 EGFL8 ELANE EMX2 EN1 ENDOG ENPP6 ESPL1 ESPN EVI2A EVPL EVX1 EYA4 F13A1 F2RL3 FABP6 FAM20A FAM20B FAM217A FANCE FANCF FBP1 FBP2 FBXL16 FBXW12 FBXW7 FCGR1A FCGR2A FERMT1 FGD2 FGD4 FGF7 FGF8 FGFR3 FGL2 FHL2 FKBP8 FNDC11 FOXA2 FOXD1 FOXI1 FOXN1 FOXP4 FOXQ1 FUT1 FXYD4 FYCO1 GAL3ST1 GALNT12 GALNT14 GARRE1 GATA2 GATA3 GATA4 GBP1 GBP3 GCC2 GCM2 GDF11 GDNF GFI1 GGT5 GHDC GIMAP4 GJA3 GJB4 GJB6 GJC2 GJD4 GLIS1 GLRX GLRX3 GNAS GNG13 GNMT GOPC GP1BA GPD2 GPR148 GPR37L1 GPR75 GPR87 GPSM1 GPT GPX3 GRAP2 GRHL3 GRIK2 GRIN2A GSDMC GSTM1 GSTM3 GSTM5 GTF2H3 GUCA1A H1-1 H2AC6 H3C7 H4C4 HAND1 HCAR3 HDAC3 HEXIM1 HHATL HIF3A HMGCS2 HOGA1 HOXA4 HOXD1 HOXD11 HOXD3 HPD HR HSD11B1L HSD17B13 HSPA6 HSPB3 HSPB8 HTR1B HTR1D HTR2A HTR2B HTRA4 ICA1 ID2 IFNA1 IGFBP5 IGSF6 IKBKE IL11RA IL12RB2 IL1R2 IL20RB IL22RA1 IL36R IL37 INS INSL3 IQCF1 IQGAP1 IRAG1 IRF6 IRF8 ISLR ISOC2 ITGA8 ITGB1BP2 ITPRIP JAKMIP3 JDP2 JRK KANK2 KCNA1 KCNA3 KCNAB2 KCNG3 KCNK3 KCNMB2 KCNQ1 KCNS3 KCTD14 KIF25 KIF5B KLC2 KLHL34 KLK1 KLK10 KLK4 KRT17 KRT20 KRT23 KRT36 KRT76 KRTAP13-3 KRTAP4-2 KRTAP5-9 L2HGDH LAIR1 LAMA3 LAMC2 LANCL3 LARP1 LBP LCE2C LCE2D LECT2 LEP LGI1 LHCGR LIMS2 LIPE LMTK1 LPIN2 LRATD2 LRFN3 LRRC14 LRRC25 LRRC37A LRRC61 LRRC74A LRRC8D LRRN4 LUC7L LXN LY75 LY86 LYN LYPD2 LYZ LZTS1 MAB21L1 MAB21L3 MAP3K14 MAP4K1 MAPK8IP1 MAS1L MATK MBNL1 MCM5 MFAP5 MGMT MGST2 MIA2 MIEN1 MISP MKX MLC1 MMD MMP8 MOCS1 MORC1 MPP3 MPZ MRGPRX4 MRO MS4A10 MST1R MTHFD1L MX2 MYF5 MYH7 MYL2 MYO18B MYO1C MYO1F MYOD1 N4BP2 NAPRT NCKAP1L NCOR1 NCR2 NDUFS1 NEK6 NEU4 NGFR NHLH1 NINJ2 NKX3-2 NLRC5 NOS3 NOX3 NPAS2 NPPB NQO2 NR1I3 NSMF NTF3 NTS NUAK1 OAS2 OBP2B OCA2 OCLN ODAM OGFOD1 OPN1LW ORM1 OXT P2RX1 P2RX6 P2RX7 PADI2 PADI3 PAQR7 PAX7 PCDH8 PCDHB6 PCP4 PCSK4 PDCD5 PDE6C PDIA5 PEPD PEX11G PHACTR3 PHF5A PHLDA1 PHLDB2 PHYHD1 PHYHIP PI3 PIK3R1 PIK3R5 PISD PITX2 PKN1 PLA2G2A PLA2G2F PLCD1 PLCE1 PLEKHA4 PLEKHN1 PLEKHS1 PLPP7 PLXNA4 PNLIPRP2 PNMA5 PODN POU3F2 PPAN PPFIA1 PPP4R2 PRAMEF2 PRF1 PRKACA PRKCG PRKCZ PRODH PRR3 PRSS2 PRSS50 PSD4 PSENEN PSMD5 PSTPIP1 PTDSS1 PTGDR PTGDS PTGES PTH1R PTPN5 PTPRJ PXMP2 PYCARD PYGO1 QPCT RAET1E RARB RARG RARRES1 RASD2 RASSF6 RB1 RBP3 RCVRN RDH14 REPIN1 RFLNA RGCC RGS19 RHO RHOBTB1 RHOQ RILP RIPK3 RLBP1 RNASE2 RNASE3 RNF126 RNF19A RNF2 RNFT2 RPH3AL RPL22 RSPH9 RUNX1T1 RUNX3 RWDD2B S100A10 S100A16 S100A9 S100B S100P SAA1 SACK1A SAXO1 SCGB3A1 SCN3B SDC4 SEC62 SELP SEMA6B SEPTIN1 SEPTIN10 SERPINB4 SERPINB5 SERPINE2 SERPINF1 SERPINF2 SERPINH1 SGCD SGSH SH2D3C SHANK1 SHROOM1 SIRT7 SLC13A2 SLC15A4 SLC17A1 SLC17A3 SLC18A2 SLC1A7 SLC22A11 SLC25A17 SLC28A1 SLC29A3 SLC2A9 SLC34A1 SLC35A4 SLC36A2 SLC37A4 SLC39A2 SLC4A11 SLC5A10 SLC67A1 SLC7A11 SLC7A9 SLMAP SMG6 SMPD3 SMPDL3A SNAPC5 SNN SNRK SNRPA SNX19 SOCS2 SP100 SPACA3 SPARCL1 SPATA25 SPP1 SPPL3 SPTBN2 SRXN1 ST6GALNAC6 STATH STON1 SULT2B1 SUN1 SUSD1 TAC1 TAGAP TANK TAPBP TBX1 TBX4 TC2N TCEA2 TCF21 TCF4 TCIM TCL1A TEAD1 TEX35 TF TFAP2B TGFA TGM3 THEM5 THOC1 THRB TIGD5 TIMM13 TIMP1 TIPE1 TLCD3B TM4SF5 TM9SF4 TMEM171 TMEM43 TMEM45B TMEM71 TMEM86B TMOD2 TMPRSS9 TNFRSF10D TNFRSF4 TNFSF10 TNNC1 TNS1 TNS3 TOM1L1 TOP1MT TOX2 TP73 TPRG1 TPTE TRAF3IP3 TRDN TREM2 TRH TRHR TRIM10 TRIM21 TRIM29 TRIM31 TRIM40 TRIM63 TRPC3 TRPV3 TSPAN16 TTLL11 TTR TTYH1 TUBB1 TWIST1 TYROBP UBL4B UCN3 UGT3A1 UGT8 UQCRC1 USP51 USP6NL UTP25 VAMP5 VGF VNN1 VNN2 VSTM2L VSX2 VTCN1 WDR37 WFDC8 WFIKKN2 WNT10B WT1 XIRP1 YTHDC1 YWHAG YWHAZ ZBED2 ZBTB18 ZC3H7A ZDHHC11 ZDHHC19 ZEB1 ZFP3 ZIC2 ZIC5 ZKSCAN7 ZMIZ1 ZMYND15 ZNF235 ZNF536 ZNF556 ZNF662 ZNF681 ZSCAN12 ZSCAN21 ZSCAN31

Column: 41537_2016_6_MOESM3_ESM.xls-ONS_methylation_differences-SYMBOL; 41537_2016_6_MOESM1_ESM.xls-Sheet2-ons
Caption: with Benjamini and Hochberg FDR correction for multiple testing, in ONS cells there were 13**2**  Supplementary Table 2
Genes (1138): A4GNT AADAT AANAT ABCB11 ABCC1 ABCC4 ABI3 ABR ACADVL ACE ACOT2 ACP4 ACSM3 ACTA2 ACTC1 ACTL6B ACY3 ADA ADAM12 ADAM30 ADAMTS13 ADAMTS14 ADAP2 ADCY2 ADGRB1 ADGRE1 ADGRF4 ADORA2A ADRA1A ADRB1 ADRB3 AEN AGPAT2 AGT AIP AIPL1 AKT1S1 ALDH1A3 ALDOC ALKBH1 ALOX12B ALOX15B ALOX5 ALPG ALX4 AMH AMT ANK1 ANKDD1A ANKRD33 AP2S1 APCS APOA4 APOBEC3G APOE AQP3 AR ARHGAP24 ARHGAP4 ARHGAP8 ARHGEF1 ARL14 ARMC12 ARSD ASAP3 ASB16 ASB4 ASGR2 ASIC4 ASRGL1 ATF3 ATG4A ATP10A ATP12A ATP6V1B1 ATP6V1E2 ATP6V1G2 AVPR2 B3GNT3 B3GNT4 B4GALNT4 BAALC BAP1 BARHL1 BCAP31 BCL2 BDKRB2 BMAL2 BNC1 BOK BOLL BRF1 BSCL2 BSN BTK BTN3A2 C11orf52 C1QA C1QTNF5 C1QTNF6 C1orf115 C1orf54 C1orf94 C22orf31 C3orf18 C3orf22 C7orf33 C9 CA4 CA5B CAB39 CABP1 CABP2 CACHD1 CACNA2D2 CACNB4 CAPZB CAV2 CAV3 CBARP CBLC CBX2 CBX8 CCDC120 CCDC177 CCDC183 CCDC197 CCHCR1 CCL23 CCL5 CCN4 CCNA1 CCND1 CCRL2 CD19 CD1D CD300LG CD8A CDCA3 CDH13 CDH15 CDH16 CDHR5 CDK9 CDKL1 CDKN2B CDX4 CEACAM1 CEBPG CELA3B CEMIP CEND1 CEP41 CEP76 CERS3 CETP CFAP46 CHAC1 CHGA CHI3L1 CHI3L2 CHRDL2 CHRM5 CHRNA2 CHRNA5 CHRNA6 CHRNB2 CHST12 CIAO1 CIDEB CILP2 CIMAP2 CITED4 CKMT2 CLCN4 CLDN6 CLDN9 CLIC3 CLIC5 CLK3 CMTM2 CNNM1 CNOT9 CNTFR CNTN4 CNTN6 COASY COG2 COL19A1 COL8A2 COL9A2 COL9A3 COMT CPA6 CPD CPNE5 CPNE8 CPT1A CPXM2 CR1 CRABP1 CRB3 CRX CRYAA CRYBB1 CRYBB3 CSDC2 CSH1 CSMD3 CSPG5 CSRNP1 CSRP3 CST2 CT55 CTAGE1 CTBP1 CTCFL CTDSP2 CTNND1 CTNND2 CTPS1 CTSA CTSW CTSZ CTTNBP2 CUL7 CXCL6 CYFIP1 CYGB CYP17A1 CYP2D7 CYP4B1 CYP4F11 CYP4F12 CYP8B1 DAB2IP DAZAP1 DBH DCHS1 DCHS2 DCLK1 DDX11 DEFB103A DEFB123 DEFB126 DEGS2 DGKA DGKZ DHCR24 DHX32 DHX37 DIP2C DISP2 DKK3 DKKL1 DLG4 DLK1 DLX1 DLX5 DMRT3 DNAJC11 DNAJC6 DOCK3 DOLPP1 DPT DRAXIN DRD2 DRD3 DRD4 DSC3 DTNB DTNBP1 DUSP2 DUSP5 DYNLT5 DYRK2 ECE1 EDEM1 EFEMP1 EGF ELANE ELF4 ELOF1 EMX1 ENOSF1 ENPP3 EOMES EPB41L1 EPHX2 EPHX3 EPO ERBB4 ERP27 ESAM ESM1 ESPN ESR1 ESR2 ESRP2 ESYT3 F10 F13A1 F2RL3 FA2H FAHD2A FAM107B FAM163A FAM20B FAM222A FAM43B FAM78A FANCE FBXL22 FBXO2 FBXO30 FBXO6 FCGR1A FCGR2B FCRLB FES FEZF2 FGF1 FGF20 FGF21 FGF3 FGFBP1 FGFR1 FGFR3 FHL1 FIBCD1 FKRP FLT4 FMNL1 FMR1 FMR1NB FNDC11 FNDC7 FOXA3 FOXD1 FOXD4L4 FOXI1 FOXO1 FUT1 FUT5 FUT9 FXYD3 FXYD4 FXYD7 GABARAP GABRE GAL3ST4 GALNT12 GALNT5 GALNT7 GALNT8 GALR1 GALR3 GAPDHS GARIN1B GAS2L2 GAS7 GATA4 GATA5 GCM2 GCNT2 GDAP1L1 GDF15 GFUS GGH GGT1 GGT5 GJA4 GJB2 GJC2 GLDN GLIS1 GMFG GMPR GNAS GNG8 GNMT GNRH2 GNS GPAT4 GPI GPM6A GPR137 GPR152 GPR27 GPR78 GPR87 GPR88 GRIK2 GRIN1 GRK1 GRM3 GRM4 GRM8 GSTM4 GSTP1 GTF3C5 GUCA2A GUCY2F GYS2 GZMM H1-5 H2AC14 H4C11 H4C12 HAMP HAPLN4 HAS1 HAUS2 HEXIM1 HEYL HHATL HHIPL2 HIPK4 HK1 HMOX2 HNF1A HNF1B HOXA11 HOXA7 HOXA9 HOXB13 HOXB2 HOXB4 HOXC10 HOXC11 HOXC4 HOXD4 HPS4 HRAS HSD11B1L HSD11B2 HSD17B13 HSD17B14 HSD17B2 HSD17B3 HSD17B8 HSDL1 HSPA12B HSPB2 HTATIP2 HTR1D HTR3C HTR3D HUNK HYDIN HYLS1 IAPP ICAM3 ID2 IER2 IFNL1 IFNL3 IGF2 IGF2BP1 IGFALS IGFBP1 IGLL1 IL10RA IL18BP IL1B IL20RA IL22RA2 IL27 IL33R IL36RN IL6 IMPACT INSR INTS14 IRAG2 IRAK3 IRF4 IRF6 IRX5 ISL2 ISM2 ISOC2 ITGA6 ITGA9 ITGAL ITIH4 IVL IZUMO1 JAKMIP3 JDP2 JMJD4 JUNB KANK2 KCNA3 KCNAB1 KCNAB2 KCND1 KCND3 KCNH1 KCNH3 KCNH6 KCNIP1 KCNJ13 KCNJ5 KCNK10 KCNK4 KCNK7 KCNN3 KCNQ1 KCTD17 KDF1 KIF12 KIF25 KIF5A KISS1 KL KLC4 KLF1 KLK1 KLK6 KREMEN1 KRT14 KRT15 KRT19 KRT24 KRT4 KRT72 L3MBTL4 LACTB LAD1 LAMA1 LAT LAT2 LCN1 LCN12 LDHAL6A LDHC LDHD LECT2 LEFTY2 LEP LGALS14 LGALS7 LHX4 LHX9 LILRB3 LIPE LMTK1 LNX1 LOC102724197 LPAR2 LRFN3 LRRC14 LRRC15 LRRC37A LRRC61 LRRC75A LRRN2 LRRN4 LSP1 LSR LTBR LUC7L LY6K LY86 LYPD3 LYPD4 MAGEB1 MAGEL2 MAK16 MAMDC2 MAMDC4 MANEAL MAOA MAP1A MAPK8IP1 MARCHF3 MAS1L MASP1 MASP2 MATK MBNL1 MCM10 MDFI ME1 MEIS3 MELTF MEPCE MEST METAP1D METTL27 MFAP5 MGAT1 MGMT MIA2 MKNK1 MKRN3 MLLT11 MLNR MME MMP27 MMP9 MMRN2 MOXD1 MPST MPZ MPZL2 MR1 MRGPRX2 MRGPRX3 MRTFA MS4A8 MSMB MSX1 MT1F MTAP MTARC1 MTM1 MTNR1A MUC13 MUC17 MUC5AC MUC5B MXI1 MXRA5 MYBPH MYD88 MYLK MYO1A MYO1C MYOG NABP2 NAT1 NBL1 NCAN NCF4 NCOA4 NCSTN NDFIP1 NDN NEB NECTIN4 NEK6 NEUROD2 NEUROG1 NEUROG3 NFAM1 NFRKB NGF NHEJ1 NHERF4 NID1 NLRP2 NMB NMBR NME8 NOD2 NOP16 NOS1 NOSIP NOX3 NOXO1 NPB NPPC NPTN NR2E1 NRTN NSMF NTF4 NTN3 NTRK1 NTRK2 NTSR1 NUDT12 NUMA1 NUP210 OAS2 OCIAD2 ODAD2 OGDH OGFR OLA1 OLAH OLFM2 OLR1 ONECUT2 OPN1LW OSBPL5 OSCAR OSR1 OSTM1 OVGP1 OXER1 P2RX7 P2RY2 P2RY4 P4HA2 P4HA3 PABPC3 PAEP PAOX PAQR6 PATE1 PAX1 PAX7 PCDH12 PCDHB16 PCDHB3 PCDHB8 PCSK1N PDE4C PDE4DIP PDE8B PDE9A PDHX PDIA5 PDLIM2 PDLIM4 PDX1 PDZRN4 PENK PER3 PF4 PF4V1 PGAM2 PGBD5 PHB2 PHF20 PHGDH PHLDB1 PI15 PIGR PIK3R5 PIP4P2 PISD PKD2 PKD2L1 PKMYT1 PLA2G2E PLAGL1 PLEKHS1 PLK1 PLOD3 PLTP PLXDC1 PMF1 PNCK PNLDC1 PNLIPRP2 PNMA3 PNMT PNOC PODN PON3 POPDC1 POPDC3 POU4F3 PPARGC1B PPDPF PPP1CC PPP1R13B PPP1R13L PPP1R16A PPP2R2C PPP3CC PPP6C PREX1 PRG2 PRKAA2 PRKAG3 PRKCD PRKD1 PRLR PRND PROCA1 PROK1 PRRG2 PRSS16 PRSS21 PRSS3 PRSS50 PRSS8 PSD4 PSENEN PSMD5 PSPH PSTK PSTPIP1 PTEN PTGDR2 PTGER4 PTGFRN PTGIR PTP4A1 PTP4A2 PTPA PTPN7 PTPN9 PTPRN2 PTPRO PTPRT PVR PXMP2 PYCR1 PYGO1 RAB11FIP2 RAB17 RAB26 RAB29 RAB32 RAB33A RAB3IP RAB40B RAB5C RAC2 RAC3 RAMP1 RAPGEFL1 RASGEF1C RASL12 RB1 RBAK RBL2 RBM5 RBP2 RBP4 REEP5 REEP6 RELN RENBP RETN RFPL1 RHD RHOBTB1 RHOC RHOD RLBP1 RLN1 RLN2 RNASEH2A RNF126 RNF149 RNF207 ROBO4 RPA1 RPL36 RPLP2 RPP21 RPS6KA2 RPS6KA6 RPUSD3 RRH RSPH9 RTCB RTKN RUFY3 RUNX3 S100A3 S100A5 S100B S100P S1PR4 SAA1 SAA2 SAXO1 SAXO6 SCARA3 SCARB2 SCG3 SCMH1 SCN4A SCN5A SCRT1 SCTR SEC14L2 SELENBP1 SEPTIN6 SERGEF SERPINA5 SERPINB12 SERPINB3 SERPINB5 SERPINE2 SERPINH1 SERPINI1 SFN SGCD SGK2 SH2D3C SH3GL2 SH3TC1 SHANK1 SHKBP1 SIGLEC7 SIGLEC9 SIM2 SIRPD SIX3 SIX6 SKA1 SKAP1 SLAMF8 SLC10A4 SLC11A2 SLC16A10 SLC18A2 SLC22A16 SLC25A34 SLC25A39 SLC25A5 SLC26A8 SLC29A3 SLC34A3 SLC35A3 SLC35B3 SLC35E4 SLC38A4 SLC39A5 SLC3A1 SLC46A2 SLC51A SLC5A11 SLC67A1 SLC6A3 SLC7A11 SLC7A7 SLC9C2 SLCO2A1 SLN SLPI SMPD3 SNAI1 SNAPC4 SNN SNORC SNRK SNRPA SNRPN SORBS1 SORT1 SOX18 SP8 SPACA4 SPAG6 SPARCL1 SPESP1 SPIN1 SPINK4 SPINT2 SPMAP2 SPMIP6 SPON1 SPP1 SPPL3 SPRR4 SQOR SRCAP SREBF1 SREK1 SRP68 SRPK2 SSC4D SSTR4 SSX4 ST13 ST6GALNAC1 ST6GALNAC2 ST6GALNAC6 STAC3 STAP2 STEAP4 STK25 STMN2 STRA6 STX11 STXBP2 SULT1A2 SULT1C2 SUOX SURF2 SYCP1 SYK SYN1 SYN2 SYN3 SYNC SYNE1 SYNE3 SYNGR1 SYNJ2 SYNPO SYT3 SYTL1 SYTL4 TACR1 TAOK2 TAP1 TAS2R19 TC2N TCEA2 TCL1A TEAD1 TEX13B TF TFAP2B TFCP2L1 TFDP1 TGM3 THEMIS2 THOC6 THPO TIAM1 TIMM10B TIMP1 TINAGL1 TINCR TLCD3B TLX3 TM4SF1 TM4SF5 TM9SF4 TMC4 TMEM102 TMEM116 TMEM119 TMEM129 TMEM130 TMEM147 TMEM185A TMEM268 TMEM59 TMEM59L TMEM79 TMEM80 TMEM86B TMEM88 TMOD2 TMPRSS6 TNF TNFRSF10C TNFRSF11A TNFRSF4 TNFSF10 TNNI1 TNS3 TNXB TOM1L1 TOR1B TOX2 TP53I3 TP53TG5 TP73 TPM1 TPM3 TPSD1 TPTE TRAF1 TRAP1 TRAPPC2L TREML1 TRHDE TRIM17 TRIM42 TRIM54 TRIO TRIOBP TRPM3 TRPV3 TSGA13 TSHR TSPAN18 TSSK1B TTC9B TTI1 TTYH1 TUBA1A TWIST1 TYROBP UAP1L1 UBASH3A UBE4B UBXN10 UCHL1 UCK1 UCN2 UGDH UGT3A1 ULBP2 UPK3A URB2 USP44 UTF1 VAMP5 VGF VHL VNN2 VSTM4 VWA1 WAS WDR24 WDR83 WFDC1 WFDC5 WHR1 WIPF1 WNT10B WRAP73 WT1 XAGE2 XCR1 XYLT2 YIF1B YWHAZ ZBED2 ZBTB18 ZBTB32 ZCRB1 ZDHHC12 ZDHHC16 ZFAND2B ZFTRAF1 ZFYVE19 ZMYND12 ZMYND15 ZNF124 ZNF185 ZNF264 ZNF3 ZNF320 ZNF341 ZNF385D ZNF485 ZNF488 ZNF497 ZNF597 ZNF683 ZNF804A ZNG1A

Column: 41537_2016_6_MOESM1_ESM.xls-iPSC_methylation_differences-SYMBOL; 41537_2016_6_MOESM1_ESM.xls-Sheet2-ips
Caption: there were 883 CpG loci with statistically significant patient-control differences (689 genes, Supplementary Table **1**)  Supplementary Table 1
Genes (637): AARS1 ABCA3 ABCA5 ABI3 ACADM ACADS ACOT2 ACSS1 ACTC1 ACTRT1 ADAMTS17 ADAMTS4 ADARB2 ADCK1 ADGRA2 AEN AHSP AIMP1 AKR1C2 ALDH1A1 ALDH5A1 ANGPTL2 ANKLE1 ANKRD20A1 AP1S2 APC APCS APOE APOL6 ARAP2 ARC ARHGAP22 ARHGAP4 ASCL2 ATP10D ATP5MC2 B3GALNT1 B3GNT8 B4GALT3 BANF1 BANK1 BARD1 BARHL2 BCL7A BCL9L BEX2 BGN BNIP3 BRCA1 BRINP3 BSG BTF3 BTN1A1 C11orf16 C19orf33 C1QL1 C1orf87 C3orf62 CABYR CACNG4 CALR CAMK2A CAPN10 CAPS2 CARS1 CAV1 CBFA2T2 CBLN2 CBLN4 CCDC177 CCDC42 CCDC59 CCDC60 CCDC69 CCR1 CCZ1B CD151 CD248 CDH10 CDH12 CDH13 CDH8 CDX4 CEP85L CFAP44 CFAP46 CFLAR CFTR CHFR CHI3L1 CHMP4C CHRNA3 CHRNA9 CHUK CLDN15 CLDN19 CLEC4C CLK4 COL11A2 COL1A1 COL5A2 COL7A1 COMMD8 COX5A CPT1C CPXCR1 CRCT1 CREB3L3 CRIM1 CRNN CRY1 CST9L CTDP1 CTH CXCL13 CXCL5 CXorf38 CYB5R1 CYP26C1 DAB2IP DAP3 DAPK3 DAW1 DCAF12L1 DCC DCDC2 DDT DECR1 DGAT1 DHRS4 DHRS4L2 DHX35 DIRAS3 DLGAP5 DMD DNAH9 DNASE2 DOCK2 DPH6 DPM2 DPP6 DRC4 DUSP19 DUSP22 DUSP26 DYM ECHDC3 ECRG4 EDEM1 EDNRB EEF1A1 EFCAB13 EFHD1 EIF4E EIPR1 ELAC2 ELL2 ELMO3 ELOVL5 ELSPBP1 EMILIN1 ENO2 ENTPD5 EPHA5 ERCC8 ETV7 EVA1C EYA4 F11R F13A1 FABP5 FABP7 FAM120B FAM162A FAM20B FAM89A FARSA FES FEZ1 FGF17 FHIT FKBP1B FLG FLT3LG FLVCR2 FNDC3B FOXG1 FOXN3 FRMPD2 FZD10 GABRA1 GABRA4 GABRA5 GABRB1 GABRE GALR1 GAPDHS GATA4 GCDH GDF10 GDF3 GGCT GIMAP2 GJB7 GLIS3 GNA14 GNAS GNPDA2 GOLGA3 GOLGA5 GOLM1 GOPC GP1BB GPR25 GPR75 GPRASP2 GPRASP3 GRB10 GRIK2 GRIN1 GRIN2B GRIN2D GRK3 GRM1 GSTM5 GSTT1 H2AC14 H2AC4 H2BC3 H3C1 H3C11 H3C3 H4C1 H4C11 H4C12 H4C13 H4C7 HCN1 HHIP HLTF HM13 HMG20B HNRNPL HPS3 HS3ST1 HSD17B7 HSPA1A HSPA2 HSPB6 HSPB8 HTRA4 ICMT ID2 IFI44 IGF2 IL15 IL1RAPL2 IL36R IL5RA IMP4 INPP1 INSL4 IRAK4 IRX2 ISL1 IZUMO1 JCHAIN JOSD2 KBTBD7 KCNAB1 KCNC3 KCNIP4 KCNJ3 KCNMB2 KCNQ1 KCNQ5 KHNYN KIAA0319L KIAA2013 KIF6 KLF17 KLHDC7A KLHL1 KLK5 KPNA1 KRT72 KRTAP13-1 KRTAP20-2 KRTAP21-2 LACTB LAMA5 LAMB3 LCA5L LCE1A LCE1B LCE1C LCE1D LCE1F LCE2A LCE2B LCE4A LDHC LGALS1 LINGO2 LPA LRRC17 LRRC2 LRRC61 LRRN4 LTF LXN LY6K LY75 LYNX1 LYPD3 LYRM4 MADCAM1 MAGEL2 MANF MAP2K1 MAP2K3 MARCHF3 MARK2 MCCC2 MED22 MICOS13 MKRN3 MLX MMP24 MNS1 MOS MOSMO MPC1 MPP1 MRGPRF MRPS9 MSX1 MT1G MT1H MTERF1 MTHFR MTMR9 MTNR1B MUCL3 MX1 MXRA5 MYF6 MYL9 NACC1 NANP NBL1 NBPF3 NCAM2 NDC1 NDUFC1 NDUFS2 NECTIN2 NEDD1 NETO1 NHLRC1 NHLRC2 NIPSNAP1 NKAP NKX6-2 NLGN2 NLRP14 NLRP9 NNAT NOD1 NOMO1 NOTCH4 NPAS4 NPDC1 NPFFR2 NQO1 NRROS NT5DC1 NTSR2 NUP50 NUP54 NXF2 OCIAD2 OGT OR10J1 OR1A2 OR2W1 OR3A3 OR7A5 OTOP1 OXSM OXTR P2RX7 PABPC5 PAPSS2 PCDH11X PCDH11Y PCDH17 PCDH7 PCDHAC2 PCDHGB4 PCDHGC3 PCSK9 PCTP PDE1B PDE1C PDHX PDIA5 PEX11A PGA5 PHKA1 PICK1 PKDREJ PLAGL1 PLAUR PLEKHA4 PLOD2 PMEPA1 PNMA6A POLD4 PON3 POU2F2 PPDPF PPP1R15B PPP1R17 PPP1R3B PPP1R3C PRKAR2B PROZ PRRC2A PRRX2 PRSS35 PRX PSD2 PSG1 PSG3 PSG4 PSG5 PSMD11 PSMD5 PTGIS PTPRCAP PTS PXMP4 PXYLP1 PYDC1 QDPR QPCT R3HDM1 RAB18 RAB22A RAB3GAP2 RAD23A RALGPS2 RANBP3 RASGRP2 RASGRP3 RASL10A RASSF5 RBAK RBFOX1 RBM5 RBPJL RCN3 REPS2 REXO4 RGN RGS11 RGS16 RHD RHEB RHOG RLN1 RLN2 RNF113B RNLS RPL13 RPL31 RPRD1B RSL1D1 RWDD2B S100A13 S100A4 S100A6 S100G SACK1F SACM1L SAGE1 SCAMP2 SCARA5 SCUBE1 SEC61G SERPINB1 SETMAR SEZ6L SFN SH3BGRL2 SHBG SHISA5 SLC12A8 SLC15A3 SLC16A8 SLC17A3 SLC22A16 SLC25A10 SLC25A22 SLC2A14 SLC52A3 SLC5A5 SLC5A8 SLC67A1 SLITRK1 SLITRK2 SLITRK4 SLITRK5 SMAD4 SMCP SMN1 SMPD3 SNTB1 SNX19 SNX27 SORCS1 SOX1 SOX14 SOX15 SOX2 SOX21 SP110 SPAG5 SPAG7 SPIB SPIN2A SPRR1A SPRR1B SPRR2A SPRR3 SPRR4 SPTLC3 SQOR SRXN1 ST6GALNAC6 STARD13 STARD8 STEAP1 STEEP1 STK11 STOM STRADA STRN STX10 SULT1A1 SUMO3 SYT3 TADA3 TCEAL2 TCEAL3 TCF15 TDG TEK TENT2 TFRC THOC6 THSD4 THUMPD3 TLR10 TMBIM1 TMEM176A TMEM59L TMPRSS15 TMT1A TNFRSF18 TNFRSF8 TOP1MT TP53I3 TPM1 TPRKB TRIM21 TRIM58 TRIP13 TRMO TRMT1 TRPM6 TTLL3 TYW3 UBE2D3 UBE3B UBFD1 UBTD1 UGT1A6 UGT2A3 UGT3A1 UQCC2 USH2A VHL VIPR1 VMO1 VPS28 VPS33A VSIG2 WDR72 WFIKKN1 ZBTB7B ZC3H18 ZC3HAV1 ZDHHC1 ZFP28 ZFP37 ZFP42 ZKSCAN7 ZNF124 ZNF135 ZNF14 ZNF285 ZNF354C ZNF37A ZNF385A ZNF415 ZNF420 ZNF43 ZNF454 ZNF471 ZNF540 ZNF550 ZNF560 ZNF562 ZNF572 ZNF577 ZNF583 ZNF585A ZNF596 ZNF606 ZNF667 ZNF85 ZPBP2 ZSCAN1 ZXDA ZZEF1

Column: 41537_2016_6_MOESM1_ESM.xls-Sheet3-ips
Caption: there were 883 CpG loci with statistically significant patient-control differences (689 genes, Supplementary Table **1**)  Supplementary Table 1
Genes (427): ABI3 ACOT2 ACTC1 AEN AIMP1 APCS APOE ARHGAP4 B4GALT3 BANK1 C11orf16 C1orf87 CCDC177 CCR1 CDH13 CDX4 CFAP44 CHFR CHI3L1 CHRNA3 CHRNA9 CLDN15 CLK4 COL7A1 DAB2IP DAW1 DCAF12L1 ECRG4 EIPR1 F13A1 FAM120B FAM20B FES GALR1 GAPDHS GATA4 GNAS GRIK2 GRIN1 GSTM5 H2AC14 H2AC4 H2BC3 H3C1 H3C11 H3C3 H4C1 H4C11 H4C12 H4C13 H4C7 HLTF HM13 HMG20B HNRNPL HPS3 HS3ST1 HSD17B7 HSPA1A HSPA2 HSPB6 HSPB8 HTRA4 ICMT ID2 IFI44 IGF2 IL15 IL1RAPL2 IL36R IL5RA IMP4 INPP1 INSL4 IRAK4 IRX2 ISL1 IZUMO1 JCHAIN JOSD2 KBTBD7 KCNAB1 KCNC3 KCNIP4 KCNJ3 KCNMB2 KCNQ1 KCNQ5 KHNYN KIAA0319L KIAA2013 KIF6 KLF17 KLHDC7A KLHL1 KLK5 KPNA1 KRT72 KRTAP13-1 KRTAP20-2 KRTAP21-2 LACTB LAMA5 LAMB3 LCE1A LCE1B LCE1C LCE1D LCE1F LCE2A LCE2B LCE4A LDHC LGALS1 LINGO2 LPA LRRC17 LRRC2 LRRC61 LRRN4 LTF LXN LY6K LY75 LYNX1 LYPD3 MADCAM1 MAGEL2 MAP2K1 MAP2K3 MARCHF3 MARK2 MCCC2 MED22 MICOS13 MKRN3 MLX MMP24 MNS1 MOS MPP1 MRGPRF MRPS9 MSX1 MT1G MT1H MTERF1 MTHFR MTMR9 MTNR1B MX1 MXRA5 MYF6 MYL9 NANP NBL1 NBPF3 NCAM2 NDC1 NDUFC1 NDUFS2 NECTIN2 NEDD1 NETO1 NHLRC1 NHLRC2 NIPSNAP1 NKAP NKX6-2 NLGN2 NLRP14 NLRP9 NNAT NOMO1 NOTCH4 NPAS4 NPDC1 NPFFR2 NQO1 NRROS NT5DC1 NTSR2 NUP50 NUP54 NXF2 OCIAD2 OGT OR10J1 OR1A2 OR2W1 OR3A3 OR7A5 OTOP1 OXSM OXTR P2RX7 PABPC5 PAPSS2 PCDH11X PCDH11Y PCDH17 PCDH7 PCDHAC2 PCDHGB4 PCDHGC3 PCSK9 PCTP PDE1B PDE1C PDHX PDIA5 PEX11A PGA5 PHKA1 PICK1 PKDREJ PLAGL1 PLAUR PLEKHA4 PLOD2 PMEPA1 PNMA6A POLD4 PON3 POU2F2 PPDPF PPP1R15B PPP1R3B PPP1R3C PRKAR2B PROZ PRRX2 PRSS35 PRX PSD2 PSG1 PSG3 PSG4 PSG5 PSMD11 PSMD5 PTGIS PTPRCAP PTS PXMP4 PYDC1 QDPR QPCT R3HDM1 RAB18 RAB22A RAB3GAP2 RAD23A RALGPS2 RANBP3 RASGRP2 RASGRP3 RASL10A RASSF5 RBAK RBM5 RBPJL RCN3 REPS2 REXO4 RGN RGS11 RGS16 RHD RHEB RHOG RLN1 RLN2 RNF113B RPL13 RPL31 RSL1D1 RWDD2B S100A13 S100A4 S100A6 S100G SACM1L SAGE1 SCAMP2 SCARA5 SCUBE1 SEC61G SERPINB1 SETMAR SEZ6L SFN SH3BGRL2 SHBG SHISA5 SLC12A8 SLC15A3 SLC16A8 SLC17A3 SLC22A16 SLC25A10 SLC25A22 SLC2A14 SLC5A5 SLC5A8 SLC67A1 SLITRK1 SLITRK2 SLITRK4 SLITRK5 SMAD4 SMCP SMN1 SMPD3 SNTB1 SNX19 SNX27 SORCS1 SOX1 SOX14 SOX15 SOX2 SOX21 SP110 SPAG5 SPAG7 SPIB SPIN2A SPRR1A SPRR1B SPRR2A SPRR3 SPRR4 SQOR SRXN1 ST6GALNAC6 STARD13 STARD8 STEAP1 STK11 STOM STRADA STRN STX10 SULT1A1 SUMO3 SYT3 TADA3 TCEAL2 TCEAL3 TCF15 TDG TEK TENT2 TFRC THOC6 THSD4 THUMPD3 TLR10 TMBIM1 TMEM59L TMPRSS15 TMT1A TNFRSF18 TNFRSF8 TOP1MT TP53I3 TPM1 TPRKB TRIM21 TRIM58 TRIP13 TRMT1 TRPM6 TTLL3 UBE2D3 UBE3B UBFD1 UBTD1 UGT1A6 UGT2A3 UGT3A1 USH2A VHL VIPR1 VMO1 VPS28 VPS33A VSIG2 WDR72 WFIKKN1 ZBTB7B ZC3H18 ZC3HAV1 ZDHHC1 ZFP28 ZFP37 ZFP42 ZKSCAN7 ZNF124 ZNF135 ZNF14 ZNF285 ZNF354C ZNF37A ZNF385A ZNF415 ZNF420 ZNF43 ZNF454 ZNF471 ZNF540 ZNF550 ZNF560 ZNF562 ZNF572 ZNF577 ZNF583 ZNF585A ZNF596 ZNF606 ZNF667 ZNF85 ZPBP2 ZSCAN1 ZXDA ZZEF1

Column: 41537_2016_6_MOESM1_ESM.xls-Sheet3-ons
Caption: there were 883 CpG loci with statistically significant patient-control differences (689 genes, Supplementary Table **1**)  Supplementary Table 1
Genes (776): ABI3 ACOT2 ACTC1 ADRB1 AEN APCS APOA4 APOE AQP3 ARHGAP4 ATG4A BCAP31 BSN C1QTNF6 C1orf54 C22orf31 C3orf22 CA4 CCDC120 CCDC177 CCDC183 CCN4 CD8A CDH13 CDHR5 CDKL1 CDKN2B CDX4 CEBPG CEMIP CEP41 CERS3 CHGA CHI3L1 CHI3L2 CHRNA2 CIAO1 CIMAP2 CMTM2 CNOT9 COASY CPXM2 CRYBB1 CSDC2 CST2 CTSA CTSZ CUL7 CXCL6 CYP4B1 DAB2IP DAZAP1 DCHS2 DHX32 DYNLT5 ESRP2 F13A1 F2RL3 FAM20B FANCE FCGR1A FES FEZF2 FNDC11 FOXD1 FOXI1 FUT1 FXYD4 GALNT12 GALR1 GAPDHS GARIN1B GATA4 GCM2 GFUS GJC2 GLIS1 GNAS GNMT GPR87 GRIK2 GRIN1 H1-5 H2AC14 H4C11 H4C12 HEXIM1 HHATL HHIPL2 HK1 HMOX2 HNF1A HNF1B HOXA11 HOXA7 HOXA9 HOXB13 HOXB2 HOXB4 HOXC10 HOXC11 HOXC4 HOXD4 HPS4 HRAS HSD11B1L HSD11B2 HSD17B13 HSD17B2 HSD17B3 HSD17B8 HSDL1 HSPA12B HSPB2 HTATIP2 HTR1D HTR3C HTR3D HUNK HYDIN HYLS1 IAPP ICAM3 ID2 IER2 IFNL1 IFNL3 IGF2 IGF2BP1 IGFALS IGFBP1 IGLL1 IL10RA IL18BP IL1B IL20RA IL22RA2 IL27 IL33R IL36RN IL6 IMPACT INSR IRAG2 IRAK3 IRF4 IRF6 IRX5 ISL2 ISM2 ISOC2 ITGA6 ITGA9 ITGAL ITIH4 IVL IZUMO1 JAKMIP3 JDP2 JMJD4 JUNB KANK2 KCNA3 KCNAB1 KCNAB2 KCND1 KCND3 KCNH1 KCNH3 KCNH6 KCNIP1 KCNJ13 KCNJ5 KCNK10 KCNK4 KCNK7 KCNN3 KCNQ1 KCTD17 KIF12 KIF25 KIF5A KISS1 KL KLC4 KLF1 KLK1 KLK6 KREMEN1 KRT14 KRT15 KRT19 KRT24 KRT4 KRT72 L3MBTL4 LACTB LAD1 LAMA1 LAT LAT2 LCN1 LCN12 LDHAL6A LDHC LDHD LECT2 LEFTY2 LEP LGALS14 LGALS7 LHX4 LHX9 LILRB3 LIPE LNX1 LPAR2 LRFN3 LRRC14 LRRC15 LRRC37A LRRC61 LRRN2 LRRN4 LSP1 LSR LTBR LUC7L LY6K LY86 LYPD3 LYPD4 MAGEB1 MAGEL2 MAK16 MAMDC2 MAMDC4 MANEAL MAOA MAP1A MAPK8IP1 MARCHF3 MAS1L MASP1 MASP2 MATK MBNL1 MCM10 MDFI ME1 MEIS3 MELTF MEST METAP1D METTL27 MFAP5 MGAT1 MGMT MKNK1 MKRN3 MLLT11 MLNR MME MMP27 MMP9 MMRN2 MOXD1 MPST MPZ MR1 MRGPRX2 MRGPRX3 MRTFA MS4A8 MSMB MSX1 MT1F MTAP MTARC1 MTM1 MTNR1A MUC13 MUC17 MUC5AC MUC5B MXI1 MXRA5 MYBPH MYD88 MYLK MYO1A MYO1C MYOG NABP2 NAT1 NBL1 NCF4 NCOA4 NCSTN NDFIP1 NDN NEB NECTIN4 NEK6 NEUROD2 NEUROG1 NEUROG3 NFAM1 NFRKB NGF NHEJ1 NHERF4 NID1 NLRP2 NMB NMBR NME8 NOP16 NOS1 NOSIP NOX3 NOXO1 NPB NPPC NPTN NR2E1 NRTN NSMF NTF4 NTN3 NTRK1 NTRK2 NTSR1 NUDT12 NUMA1 NUP210 OAS2 OCIAD2 OGDH OGFR OLA1 OLAH OLFM2 OLR1 ONECUT2 OPN1LW OSBPL5 OSCAR OSR1 OSTM1 OVGP1 OXER1 P2RX7 P2RY2 P2RY4 P4HA2 P4HA3 PABPC3 PAEP PAOX PAQR6 PATE1 PAX1 PAX7 PCDH12 PCDHB16 PCDHB3 PCDHB8 PCSK1N PDE4C PDE4DIP PDE8B PDE9A PDHX PDIA5 PDLIM2 PDLIM4 PDX1 PDZRN4 PENK PER3 PF4 PF4V1 PGAM2 PGBD5 PHB2 PHF20 PHGDH PHLDB1 PI15 PIGR PIK3R5 PIP4P2 PISD PKD2 PKD2L1 PKMYT1 PLA2G2E PLAGL1 PLEKHS1 PLK1 PLOD3 PLTP PLXDC1 PMF1 PNCK PNLDC1 PNLIPRP2 PNMA3 PNMT PNOC PODN PON3 POPDC3 POU4F3 PPARGC1B PPDPF PPP1CC PPP1R13B PPP1R13L PPP1R16A PPP2R2C PPP3CC PPP6C PREX1 PRG2 PRKAA2 PRKAG3 PRKCD PRKD1 PRLR PRND PROCA1 PROK1 PRRG2 PRSS16 PRSS21 PRSS3 PRSS50 PRSS8 PSD4 PSENEN PSMD5 PSPH PSTPIP1 PTEN PTGER4 PTGFRN PTGIR PTP4A1 PTP4A2 PTPA PTPN7 PTPN9 PTPRN2 PTPRO PTPRT PVR PXMP2 PYCR1 PYGO1 RAB11FIP2 RAB17 RAB26 RAB29 RAB32 RAB33A RAB3IP RAB40B RAB5C RAC2 RAC3 RAMP1 RAPGEFL1 RASGEF1C RASL12 RB1 RBAK RBL2 RBM5 RBP2 RBP4 REEP5 REEP6 RELN RENBP RETN RFPL1 RHD RHOBTB1 RHOC RHOD RLBP1 RLN1 RLN2 RNASEH2A RNF126 RNF149 ROBO4 RPA1 RPL36 RPLP2 RPP21 RPS6KA2 RPS6KA6 RPUSD3 RRH RTCB RTKN RUFY3 RUNX3 S100A3 S100A5 S100B S100P SAA1 SAA2 SAXO1 SAXO6 SCARA3 SCARB2 SCG3 SCMH1 SCN4A SCN5A SCRT1 SCTR SEC14L2 SELENBP1 SERGEF SERPINA5 SERPINB12 SERPINB3 SERPINB5 SERPINE2 SERPINH1 SERPINI1 SFN SGCD SGK2 SH2D3C SH3GL2 SH3TC1 SHANK1 SHKBP1 SIGLEC7 SIGLEC9 SIM2 SIRPD SIX3 SIX6 SKAP1 SLAMF8 SLC10A4 SLC11A2 SLC16A10 SLC18A2 SLC22A16 SLC25A34 SLC25A5 SLC26A8 SLC29A3 SLC34A3 SLC35A3 SLC35B3 SLC35E4 SLC38A4 SLC39A5 SLC3A1 SLC46A2 SLC51A SLC5A11 SLC67A1 SLC6A3 SLC7A11 SLC7A7 SLC9C2 SLCO2A1 SLN SLPI SMPD3 SNAI1 SNAPC4 SNN SNORC SNRK SNRPA SNRPN SORBS1 SORT1 SOX18 SP8 SPACA4 SPAG6 SPARCL1 SPESP1 SPIN1 SPINK4 SPINT2 SPMAP2 SPON1 SPP1 SPPL3 SPRR4 SQOR SRCAP SREBF1 SREK1 SRP68 SRPK2 SSC4D SSTR4 SSX4 ST13 ST6GALNAC1 ST6GALNAC2 ST6GALNAC6 STAC3 STAP2 STEAP4 STK25 STMN2 STRA6 STX11 STXBP2 SULT1A2 SULT1C2 SUOX SURF2 SYCP1 SYK SYN1 SYN2 SYN3 SYNC SYNE1 SYNGR1 SYNJ2 SYNPO SYT3 SYTL1 SYTL4 TACR1 TAOK2 TAP1 TAS2R19 TC2N TCEA2 TCL1A TEAD1 TEX13B TF TFAP2B TFCP2L1 TFDP1 TGM3 THOC6 THPO TIAM1 TIMP1 TINAGL1 TINCR TLX3 TM4SF1 TM4SF5 TM9SF4 TMC4 TMEM102 TMEM116 TMEM119 TMEM129 TMEM130 TMEM147 TMEM59 TMEM59L TMEM79 TMEM80 TMEM86B TMEM88 TMOD2 TMPRSS6 TNF TNFRSF10C TNFRSF11A TNFRSF4 TNFSF10 TNNI1 TNS3 TNXB TOM1L1 TOR1B TOX2 TP53I3 TP73 TPM1 TPM3 TPSD1 TPTE TRAF1 TRAP1 TRAPPC2L TREML1 TRHDE TRIM17 TRIM42 TRIM54 TRIO TRIOBP TRPM3 TRPV3 TSGA13 TSHR TSPAN18 TSSK1B TTC9B TTI1 TTYH1 TUBA1A TWIST1 TYROBP UAP1L1 UBASH3A UBE4B UBXN10 UCHL1 UCK1 UCN2 UGDH UGT3A1 ULBP2 UPK3A URB2 USP44 UTF1 VAMP5 VGF VHL VNN2 VWA1 WAS WDR24 WDR83 WFDC1 WFDC5 WHR1 WIPF1 WNT10B WRAP73 WT1 XAGE2 XCR1 XYLT2 YIF1B YWHAZ ZBED2 ZBTB18 ZBTB32 ZCRB1 ZDHHC12 ZDHHC16 ZFAND2B ZFYVE19 ZMYND12 ZMYND15 ZNF124 ZNF185 ZNF264 ZNF3 ZNF320 ZNF341 ZNF385D ZNF485 ZNF488 ZNF497 ZNF597 ZNF683

Column: 41537_2016_6_MOESM1_ESM.xls-Sheet3-fib
Caption: there were 883 CpG loci with statistically significant patient-control differences (689 genes, Supplementary Table **1**)  Supplementary Table 1
Genes (514): ABI3 ACOT2 ADCY10 ADRB1 AEN APOA4 AQP3 ATG4A B4GALT3 BANK1 BCAP31 BSN C11orf16 C1QTNF6 C1orf54 C1orf87 C3orf22 CA4 CCN4 CCN5 CCR1 CD8A CDK18 CDKL1 CDKN2B CEBPG CFAP44 CHFR CHGA CHI3L2 CHRNA2 CHRNA3 CHRNA9 CIMAP2 CLDN15 CLK4 CMTM2 COASY COL7A1 CPQ CPXM2 CRYBB1 CSDC2 CST2 CTSZ CUL7 CXCL6 CYP8B1 DAZAP1 DCHS2 DHX32 DHX58 DYNLT5 F13A1 F2RL3 FAM20B FANCE FCGR1A FNDC11 FOXD1 FOXI1 FUT1 FXYD4 GALNT12 GARRE1 GATA4 GCM2 GHDC GJC2 GLIS1 GLRX3 GNAS GNMT GPR87 GRIK2 GSDMC GSTM5 H1-1 H2AC6 H3C7 H4C4 HEXIM1 HHATL HMGCS2 HOXA4 HOXD1 HOXD11 HOXD3 HPD HR HSD11B1L HSD17B13 HSPA6 HSPB3 HSPB8 HTR1B HTR1D HTR2A HTR2B HTRA4 ICA1 ID2 IFNA1 IGFBP5 IGSF6 IKBKE IL11RA IL12RB2 IL1R2 IL22RA1 IL36R IL37 INS INSL3 IQCF1 IQGAP1 IRAG1 IRF6 IRF8 ISLR ISOC2 ITGA8 ITGB1BP2 ITPRIP JAKMIP3 JDP2 JRK KANK2 KCNA1 KCNA3 KCNAB2 KCNG3 KCNK3 KCNMB2 KCNQ1 KCNS3 KCTD14 KIF25 KIF5B KLC2 KLHL34 KLK1 KLK10 KLK4 KRT17 KRT20 KRT23 KRT36 KRT76 KRTAP13-3 KRTAP4-2 KRTAP5-9 L2HGDH LAIR1 LAMA3 LAMC2 LANCL3 LARP1 LBP LCE2C LCE2D LECT2 LEP LGI1 LHCGR LIMS2 LIPE LPIN2 LRFN3 LRRC14 LRRC25 LRRC37A LRRC61 LRRC8D LRRN4 LUC7L LXN LY75 LY86 LYN LYPD2 LYZ LZTS1 MAB21L1 MAP3K14 MAP4K1 MAPK8IP1 MAS1L MATK MBNL1 MCM5 MFAP5 MGMT MGST2 MIA2 MKX MLC1 MMD MMP8 MOCS1 MORC1 MPP3 MPZ MRGPRX4 MRO MS4A10 MST1R MTHFD1L MX2 MYF5 MYH7 MYL2 MYO18B MYO1C MYO1F MYOD1 N4BP2 NAPRT NCOR1 NCR2 NDUFS1 NEK6 NEU4 NGFR NHLH1 NINJ2 NLRC5 NOS3 NOX3 NPAS2 NPPB NQO2 NR1I3 NSMF NTF3 NTS NUAK1 OAS2 OBP2B OCA2 OCLN OGFOD1 OPN1LW ORM1 OXT P2RX1 P2RX6 P2RX7 PADI2 PADI3 PAQR7 PAX7 PCDH8 PCDHB6 PCP4 PCSK4 PDCD5 PDE6C PDIA5 PEPD PEX11G PHACTR3 PHF5A PHLDA1 PHLDB2 PHYHD1 PHYHIP PI3 PIK3R1 PIK3R5 PISD PITX2 PKN1 PLA2G2A PLA2G2F PLCD1 PLCE1 PLEKHA4 PLEKHN1 PLEKHS1 PLPP7 PLXNA4 PNLIPRP2 PNMA5 PODN POU3F2 PPAN PPFIA1 PPP4R2 PRAMEF2 PRF1 PRKACA PRKCG PRKCZ PRODH PRR3 PRSS2 PRSS50 PSD4 PSENEN PSMD5 PSTPIP1 PTDSS1 PTGDR PTGDS PTGES PTH1R PTPN5 PTPRJ PXMP2 PYCARD PYGO1 QPCT RAET1E RARB RARG RARRES1 RASD2 RASSF6 RB1 RBP3 RCVRN RDH14 REPIN1 RGCC RGS19 RHO RHOBTB1 RHOQ RILP RIPK3 RLBP1 RNASE2 RNASE3 RNF126 RNF19A RNF2 RNFT2 RPH3AL RPL22 RUNX1T1 RUNX3 RWDD2B S100A10 S100A16 S100A9 S100B S100P SAA1 SAXO1 SCGB3A1 SCN3B SDC4 SEC62 SELP SEMA6B SERPINB4 SERPINB5 SERPINE2 SERPINF1 SERPINF2 SERPINH1 SGCD SGSH SH2D3C SHANK1 SIRT7 SLC13A2 SLC15A4 SLC17A1 SLC17A3 SLC18A2 SLC1A7 SLC22A11 SLC25A17 SLC28A1 SLC29A3 SLC2A9 SLC34A1 SLC35A4 SLC36A2 SLC37A4 SLC39A2 SLC4A11 SLC5A10 SLC67A1 SLC7A11 SLC7A9 SLMAP SMG6 SMPD3 SMPDL3A SNAPC5 SNN SNRK SNRPA SNX19 SOCS2 SP100 SPACA3 SPARCL1 SPP1 SPPL3 SPTBN2 SRXN1 ST6GALNAC6 STATH STON1 SULT2B1 SUN1 SUSD1 TAC1 TAGAP TANK TAPBP TBX1 TBX4 TC2N TCEA2 TCF21 TCF4 TCL1A TEAD1 TF TFAP2B TGFA TGM3 THEM5 THOC1 THRB TIGD5 TIMM13 TIMP1 TIPE1 TM4SF5 TM9SF4 TMEM171 TMEM43 TMEM45B TMEM71 TMEM86B TMOD2 TMPRSS9 TNFRSF10D TNFRSF4 TNFSF10 TNNC1 TNS1 TNS3 TOM1L1 TOP1MT TOX2 TP73 TPTE TRAF3IP3 TRDN TREM2 TRH TRHR TRIM10 TRIM21 TRIM29 TRIM31 TRIM40 TRIM63 TRPC3 TRPV3 TSPAN16 TTLL11 TTR TTYH1 TUBB1 TWIST1 TYROBP UBL4B UCN3 UGT3A1 UGT8 UQCRC1 USP51 USP6NL VAMP5 VGF VNN1 VNN2 VTCN1 WDR37 WFDC8 WFIKKN2 WNT10B WT1 YTHDC1 YWHAG YWHAZ ZBED2 ZBTB18 ZC3H7A ZDHHC11 ZDHHC19 ZEB1 ZFP3 ZIC2 ZIC5 ZKSCAN7 ZMIZ1 ZMYND15 ZNF235 ZNF536 ZNF556 ZNF662 ZNF681 ZSCAN12 ZSCAN21 ZSCAN31
